Source: Rummagene, which extracts columns of genes from supplementary tables. Genes are given as human symbols even where the study used another organism, and not in the table's order.

Genes (121): FDFT1, IRS1, ACAT1, SLC22A1, HSPA5, SOD1, LEP, NFATC1, FN1, NFE2L2, DDIT3, FOXO3, NFKB1, CYP3A4, NR1H3, BAX, CCND1, INSR, SREBF2, IL2, MAOA, GCKR, TGFB1, ABCG5, SREBF1, KCNQ1, RELA, LCAT, IL1B, CASP1, HDC, P2RX7, CASP9, PON1, CHUK, XDH, FOS, CAT, TH, MMP3, VCAM1, COL1A1, APOB, CYP1A2, AR, STAT3, HAMP, PPARG, GCK, AGT, PDK1, APOA1, FAS, GLI2, SCARB1, IKBKB, VEGFA, DHCR24, AKR1A1, ABCB11, NR3C2, IGF1, CDKN1A, BGLAP, IL10, LDLR, SLC2A2, BCL2L1, CCNB1, CCL2, MTOR, MYC, MAPK14, KDR, APOE, NOS3, NFKBIA, LPL, HSD17B4, PTGS2, CYCS, TP53, FASN, TYMS, SIRT1, AHR, ABCB1, MMP9, NR3C1, HNF4A, IL6, ABCG2, ENPEP, MAPK8, DPP4, CYP1A1, CASP3, SLC22A2, JUN, INS, EGF, TLR4, ABCB4, AKT1, TNF, NOS2, RXRA, PARP1, EDN1, MAPK3, ABCC1, HMGCR, CASP8, KNG1, ICAM1, CXCL8, CD36, MAPK1, BCL2, MMP2, ATP2A2
Column: Table2.XLSX-compound_targets-ABCA1
Caption: Click here for additional data file

Genes (643): CYP1A1, BAX, SLC46A1, RPS6, ATP6V1A, PDIA3, COQ3, SLC28A2, LEP, HSDL2, EIF2S1, DCXR, NFAT5, CES2, ALDH16A1, DNAJC3, ASGR2, PERCC1, PDCL3, HSPE1, JUN, PIGP, IMPA1, MTHFR, RPS18, IL1A, GPX1, ADIPOR1, RNASE4, DBI, XBP1, HNF4G, ABCC1, ABCG2, SERPINA1, SOD1, TNFRSF11A, FADS2, ADIPOQ, SLC39A8, MOCS2, DHX16, CPQ, AFP, ACO2, CASP8, ALDOB, SFXN1, MAPK8, H3-3B, APOOL, ALKBH7, CCNB1, FDFT1, ABCA1, ACTA2, SORD, RPS14, NIT1, MLYCD, CSH2, ABCB11, RAPGEF5, PDE5A, AKT1, ACOT4, FASN, NFKB1, HNF4A, SLC22A11, ADRB3, MMP3, SLC66A2, GSR, LRP2, CHP1, GPATCH8, HBB, PTGS2, CYP2C9, PYGL, GCKR, PHYH, SREBF1, ADIPOR2, ATF5, CCN2, BMF, TKFC, INS, STX16, LDHB, IL10, ECI1, TGFBI, MRPL9, EYA2, CRP, PNP, APOB, SRM, HMOX1, SBSPON, CCND1, WDR72, PHKG2, PTPRF, CCL17, ECI2, APOA4, ACOX1, P2RX3, HFE, ABCB1, SCARB1, EPCAM, PRPSAP2, PFKM, ABCC4, HGD, CREM, RPS3A, HLA-B, CLDN16, PCK1, CKM, PSMC3, HSPD1, EARS2, NDUFS5, SURF4, PCCB, FBP1, TMED7, APOA1, SDHD, FABP3, AKR7A3, GAMT, TDO2, BAZ1B, HBG1, PON2, FGF21, UMOD, GPT, PRPSAP1, DDIT3, BTF3, SSX2IP, SHBG, LDLR, GNB3, SERINC3, CDO1, AKR1C2, PIK3R1, LEPR, DPYD, HAS2, PRDX6, ENO1, PSMD4, P2RX2, ATP1B1, PPARGC1A, ACO1, FAAH, RPL17, TMBIM6, PGAM1, APOH, SLC22A5, HPRT1, POU2F2, APCS, CDKN1A, PROC, AP2M1, HTRA1, NFE2L2, PEMT, MPRIP, APOE, BCL6B, PSMD1, OAF, MYADM, TCTA, CISD1, BAAT, TMEM97, MPO, IGFBP2, LGALS9, TRAP1, SRPRB, GNAS, ATP6V1F, CXCL8, GPX4, HSD17B4, NFX1, CYP2E1, DHRS7B, SCD, AKR1C4, RPL11, ALDH1A1, NOS2, PARP1, C1QBP, BLTP3B, GCK, NOX4, ZPBP2, IL2, ADD1, NAA38, SIRT1, TNFRSF11B, IFNL3, PSMB3, KDR, GLI2, UGT1A1, AKR1C1, ALAD, HAMP, IL1B, SLC22A7, ACADM, CASP1, FOXO1, FABP4, FBL, CBR1, COPS4, FN1, SPPL2A, JAK1, PTTG1IP, RRBP1, P2RX5, KDELR2, EIF4A2, FDX2, MAOA, KCNQ1, NFATC1, P2RX1, C4BPA, ABCC2, AFM, ERCC8, EGF, OSTC, PPARA, GPLD1, CYP3A4, ARL6IP1, FABP2, RIPK3, SLC22A1, SLC8A1, PLAT, SLC22A8, MYO1D, ESD, FAS, RPL32, THNSL2, HNF1B, CADPS2, ALPL, CLPTM1L, ACACB, DCAF11, HBG2, MMP2, THBD, ADH1B, PAICS, STXBP3, IGF1R, DLD, ADAM15, STAT1, GPAM, MUC1, NR1H3, SERPINA10, MAP2K2, WDR26, TNF, SLC2A6, MAPK1, PRKG2, IFNB1, SELENBP1, EIF2AK3, OIT3, REN, FOXO3, IFNG, GRIN2A, PDIA6, OGDH, NAP1L1, TRIB3, PTMS, ITIH4, NR3C1, CTNNA1, EEF1G, SLC47A1, UBE2N, CPN1, SLC4A1, RNPS1, PPARD, SIPA1L3, S100A6, P2RX7, CXCL10, TIMM21, CMBL, ALB, RELA, RPN2, PRDX2, SLC6A6, CASP3, AKR7A2, PSMC1, NDRG2, ST3GAL6, SERPINF2, ADTRP, DEXI, PZP, WNT3A, BDKRB2, SHLD2, BNIP3, MYC, WNK1, NGF, RPL23, HTR2A, LCN2, SLC22A4, COPG1, GZMA, EIF4H, ABCC3, ATP2A2, CCHCR1, ENC1, LRIG1, CLTC, GJB1, ABCC6, LPL, INHBE, GSTT1, HSPA5, DBP, RNF103, RAB5IF, MMP9, CPT1A, HDC, SEC61A1, CFI, ATP5F1E, GGH, SYT1, CDC42BPG, EDN1, AR, PLS3, PKLR, KLF2, DPP4, NR0B2, XDH, PLN, GBE1, ENPEP, ACADL, ARG1, GTF2H5, ATN1, RPS8, TLR4, ABCA4, ADH4, P2RY2, LIPC, SUCLG1, EYA3, ETV5, IYD, GAPDH, ISYNA1, ATP6AP2, LRP3, CHUK, SERPINA4, CDH1, CYP2C19, FTH1, P2RX6, CMPK1, CST3, MAN2B1, SFMBT1, SLC23A1, BGLAP, FOS, C8B, HPS5, MOCOS, SHMT2, ME1, TXN, CAT, ABHD14B, RPL15, PHKA2, EIF4EBP1, MT-CO2, HSPA9, PPDPF, SLC22A12, PON1, UBA52, DPEP1, B2M, TMEM171, INSIG1, BCL2, C7, UQCR11, ZWINT, CSNK2B, SDC2, IL18, IL6, GLUL, GCHFR, HMBS, ALDH2, PSMA6, PGRMC1, GRPEL1, ETFA, HAL, NOS3, AKR1A1, SARS2, ACOT12, UCP2, ZDHHC23, MTOR, SLC25A26, ACE, NEU2, SERPINE1, RPL4, GORASP1, ETFB, COX4I1, DHCR24, TAC1, TXNL1, CSRP1, SLC5A8, OTC, ICAM1, CLPP, MRO, SLC25A3, TP53, HAO2, FUZ, TMCO1, MAPK3, MMUT, ITIH3, HAVCR1, CYP2C8, RREB1, PSMC5, SLC27A2, ENPP1, VNN1, HMGCR, VEGFA, VCAM1, C2CD2, UFD1, ABCC5, SAA1, ATF4, RARRES2, IGFBP3, FHL2, SLC5A3, JAK2, DMAC2L, RPL3, GRINA, PCTP, TYMS, MYCBP2, PLA2G7, CA2, THRSP, AGT, PC, S1PR1, C1S, CEPT1, PCSK6, COMP, PEX19, PRPS1, MAPK14, STAT3, SLC25A13, CP, ACAT1, P2RY1, ELOVL6, RPS19, CLCN4, CD36, PSMB1, NR1I3, SLC22A6, INSR, TXNIP, CCL2, ABHD1, SLC22A2, CCL5, MASP2, PPARG, LCAT, SREBF2, FMO1, HMGCL, SOD2, ABCG5, SDHC, EHHADH, IRS1, FDPS, ST6GAL1, MEFV, RRAS2, CSH1, SLC5A2, SLC17A3, IGFALS, CCL22, BCL2L1, PYCARD, SLC17A4, ABCB4, ACACA, CASP9, HMGCS2, IGF1, PABPC4, CYP1A2, CAPRIN1, TGFB1, ERP29, GH1, IKBKB, SLC37A4, APOC3, SLC2A2, PLG, RPL13, NAT8, GJA4, EZH2, CYCS, PLBD1, BCAS1, NME2, BPIFA2, COL1A1, RIDA, TMBIM1, ABHD17A, P2RX4, NFKBIA, TMEM123, APLN, NLRP3, KCNK3, DHRS4, NR3C2, NIPAL2, DGAT1, DECR1, CAPN1, NDUFV3, KNG1, TMED2, AHR, SYNJ2BP, RXRA, TH, SERPINA5, PSPN, LCMT1, YWHAG, HMGN1, G6PC1, KRT8, UCP1, KHK, AKR1C3, ALMS1, MSMB, MRPL2, RPS20, LOX, PSPH, PDK1, SH2B1, REG1A, ECHS1, MOCS1, CYBA, ACLY, ZNF365
Column: Table2.XLSX-disease_targets-SLC2A9
Caption: Click here for additional data file

Genes (6): MAPK8, GAPDH, AKT1, MAPK3, TP53, ABCG2
Column: fphar-13-964593.pdf-1-XOD

Paper: PMC9692208
